Gene lists read by software from the paper's tables and supplementary files (Rummagene). Names were converted to human gene symbols, whatever the organism studied; row order is not kept.

Genes (8): REL IL18R1 HLA-DRB1 HLA-DQB1 CTLA4 HLA-DQA1 SH2B3 TAGAP
Column: WJG-30-3932.nxml-Table_2-Gene

Paper: PMC11438662
